Gene lists read by software from the paper's tables and supplementary files (Rummagene). Names were converted to human gene symbols, whatever the organism studied; row order is not kept.

Genes (640): BUD31, WDR18, EIF3J, RPS28, SON, CKAP4, PSMB5, CKAP2, TMSB10, RAN, RPL39, WAPL, B2M, SEC23A, MT1E, FTL, DHX15, RPL38, MACROD1, IARS1, RAB1A, CTSC, SPART, BRD3, RPL8, STOML2, WAC, RPS24, PTBP3, TPM3, NOP16, RNF130, SNRPG, UQCRH, H1-4, EIF4G3, ACTA1, IGF2BP2, TUBA1A, HLTF, LRP1, PTBP1, MTA1, TCF3, PSMC4, BRD9, WSB1, ANKRD11, TAGLN2, PHC1, QKI, LRPPRC, SREBF2, MKI67, ARCN1, CD63, SNU13, GJA1, PCNP, PAPOLA, DDIT4, CALU, BCAT1, PUM2, CRYZ, FBLN1, POLR2D, ATP1A1, HSPB1, MYH10, ELOVL5, MARCKS, IST1, TOP2A, CSNK2A2, ANLN, HSPA8, MFAP2, BSCL2, PSMC3, ERO1A, POT1, ZNF217, DPH2, UBQLN1, ST13, AGRN, POGZ, BPTF, COPA, DMAC1, RPL31, G3BP1, PHB1, PTPRZ1, ILF3, EEF2, NACA, PRDX6, RBM39, SRM, PKP4, UGDH, EEF1AKMT1, ATOX1, STT3B, GPX4, SPP1, YWHAG, KPNB1, IREB2, TXNL1, CAV1, F11R, COMMD1, ADSS2, MARCHF6, PCBP1, NUFIP2, SLC16A3, ADAR, IPO5, RPSA, DHX9, TMSB4X, PARK7, JADE1, NUP50, MYH9, RPS26, HNRNPK, ZNF146, TNRC6A, RPL18, CD81, HMGB2, SMARCD1, DNAJB6, PSMB7, TBCB, MAT2A, MRPL15, ADD3, HUWE1, PSPC1, RPL37A, GCN1, CLIC1, CHD4, TRMT112, TMED10, HNRNPL, SEPTIN2, EMG1, TMEM208, YJEFN3, NHP2, MTHFD1, MGRN1, MLF1, AKR1A1, CLTC, PABPC1, MT-ATP6, EIF4A2, ATP5ME, HNRNPUL1, RPS15A, NNAT, CTBP1, YY1, UFC1, GPX1, PNRC2, RAB13, SALL4, SIN3A, STT3A, FLNA, MMP2, RARRES2, IDH1, DIABLO, SPTBN1, GNAQ, HNRNPH1, GABARAP, POLR2A, PODXL, RPS29, PRPF8, BTF3, CELF1, NDUFB11, EIF5B, UQCRC1, KAT7, SSR4, SLC2A1, HDLBP, GOT2, TFAM, DPYSL2, PSMD13, BNIP3L, COPS6, FGFR1, PHGDH, S100A6, SNRPB, NDUFB10, RPS5, CFDP1, NDUFS2, BST2, SERPINB6, CCDC167, RPL10, POLE4, RPS27A, LAMTOR1, ATP5MC1, B4GALT5, STUB1, TRIP12, UNG, CDCA7, CBX2, CCN2, MORF4L2, YME1L1, APOE, NAA50, CSE1L, EDF1, ATP5F1B, HIF1A, PSMB6, UBAP2L, AHCYL1, SUCLG2, EIF3A, KDM1A, LRRC17, IPO7, PDCD6IP, MEX3D, FAM120A, EWSR1, PITRM1, RPS21, CACYBP, EP300, PTTG1IP, UBR5, ZFR, GLG1, TNKS2, MDH1, WDR13, LYPLA1, EIF4G2, EIF2S2, CASC3, SLC16A1, SLC71A2, CD9, HK2, TARDBP, GOLPH3, MRPL20, COTL1, H1-1, ID1, IVNS1ABP, SLC2A3, SLC25A43, TPM1, CUTA, CHCHD2, ACTG1, MAD2L2, MDH2, THBS2, YWHAZ, GNAS, TAGLN, FAM162A, FNBP1L, RNF44, RRBP1, RPL7A, NASP, SFRP1, MT2A, ERP29, RPL9, PFKP, OGA, RPL23A, ACTR2, ACLY, RPL35, RPS25, HAS2, RPL19, AMT, AP1S2, PPP2CB, COPS5, EIF3F, SLC6A6, SLC7A1, ACTN1, RSL1D1, THOC3, PAIP2, SEC31A, NDUFS8, KDM5B, PTGES2, YWHAE, ATXN2L, RBM27, MT-CO1, DDB1, RNF11, MFGE8, NDUFB1, POP5, CTNNA1, TNPO3, GAPDH, SF3B3, FBXO2, DUSP2, MTREX, UGP2, OTUD4, UBA1, EIF3K, ZIC2, AZIN1, PRRC2B, ROMO1, LDHB, PAFAH1B2, NEXN, GNB1, TOMM40, ARGLU1, OLFM2, SDCBP, COX17, MARCKSL1, SPIN1, RTF1, CER1, NUCKS1, SNRPN, ZMYM3, MIB1, ENSA, MRPL40, H1-3, MT-CO3, SMAD5, TCEAL9, MCM2, ARF5, GTF3C6, CAPRIN1, METAP2, SLC25A6, TRA2A, PTP4A1, CRABP2, CAND1, MRPS6, HCFC1, CARM1, MAGED1, CLU, HELLS, AGPAT5, UBB, DHX36, BCCIP, DYNC1H1, CLIC4, C1QBP, TM9SF2, POU5F1, ECHS1, EEF1G, ZMYM2, SARS1, IL13RA1, ZNF609, HNRNPC, SRSF1, CNFN, RTRAF, GANAB, RAD23B, FOS, HINT2, TRA2B, COX7A2, PCNA, MT-CO2, CPNE1, SMARCA5, MED13L, WNK1, ITGB1, EIF4EBP2, YIF1A, CHD7, BAX, ATP5F1A, NUP153, EIF4G1, EIF3I, SLC7A3, FN1, BNIP3, NDUFS3, RNF145, RACK1, AP2B1, COMMD4, AGFG1, ANP32B, FST, MCM6, FSTL1, DCTPP1, INPP5F, LDHA, IGFBP2, CCT3, ARHGAP11A, PRRC2A, ACTC1, PDIA4, SUZ12, MCM4, TOP2B, HINT1, URGCP, PLP1, FBL, COL18A1, RPS12, NUDT21, FXR1, CSDE1, SPRY2, TMA7, NPPB, DCK, ARPC2, ACTG2, STK26, SEC61G, PCDHAC2, COL1A1, PRDX2, SSBP3, PSME2, CNOT1, SND1, CERS2, AK4, PAFAH1B3, DUSP6, MORF4L1, TCEA1, RRM1, PUM1, DSP, BRD2, RAD21, TAF1D, MT-ND5, NUP58, NUS1, F2RL1, MCMBP, SNRNP200, MT-ND6, BRD4, TTYH3, TXNL4A, TFDP1, NMT1, NFE2L1, DDX1, TLCD1, YTHDF3, KDM4A, NUP205, ADAM10, HDAC2, PRKDC, GTF2I, DENR, OAZ1, ZNRD2, STAG2, SRSF5, IARS2, DDX17, SUGP2, THY1, MT-ND2, AIDA, SCAF11, NDUFV2, SRSF6, COX5A, EEF1A1, H3C15, B4GALNT4, TIA1, TMEM123, MYBL2, VIM, NCKAP1, LRRN1, CBX3, HNRNPU, RANBP2, TRAPPC4, NME1, EIF4A1, NUDT3, AMDHD1, PRRG1, CALD1, SIRT1, SLC3A2, COL4A2, CCNG1, DST, UBE2Q1, EIF5, VCL, SUB1, CTNND1, RPS4X, UQCRB, RNF38, CEP170, SEMA3A, TAB2, CALCOCO2, ESRP1, QSER1, CNN1, PRDX4, LMNB1, ANXA5, NDUFA12, EIF6, TRAM1, ITPA, ATP6V0E1, FLOT1, KHSRP, H2AC20, DDX5, RPS2, DTYMK, USP7, PFAS, PRMT1, NECTIN3, ATP6V1A, GSTP1, IGF2BP1, SSRP1, USP9X, SEMA6A, BOLA2B, LAPTM4B, DARS1, IQGAP1, SF1, MIDN, H2AZ1, PPP1CB, RPS27L, PSMC5, LBR, NCOA4, TXNIP, NONO, EEF1B2, PSMA6, CTNNB1, CKAP5, APP, RBBP4, LARP4B, RB1, RBM8A, P4HA1, RPS9, FAM174C, DIDO1, SLC38A2, MRPL11, SNRPD3, PLS3, NELL2, SLC39A14, ATP5MJ, CLTA, PSMB1, POLR2E, COX5B, KMT2A, MSH2, SERINC3, ZFP36L1, ZC3H10, NUDT16, NET1, ATP5MC2, COX6C, COX7B, BRD1, SMARCC1, PFN1, MATR3, CENPF, GPRC5B, XPO7
Column: 41467_2025_60694_MOESM5_ESM.xlsx-Feeder_layers-gene

Genes (94): MIDN, MYC, DHCR7, ATP5ME, RPL17, FADS2, NNAT, PDIA4, ID3, POT1, BEX1, PDCD11, RPS21, ABCF1, RPL7, TOMM40, PSME3, FOS, EIF5, S100A10, NMT1, RPL38, NONO, UBA1, GPS2, SF1, CCN2, PGK1, PGD, BNIP3, DDX52, RPS3A, FAM162A, TXNIP, IL13RA1, SSBP3, HNRNPDL, WDR43, THBS1, TMCO1, DHCR24, SFPQ, SRSF6, PNO1, SLC16A3, CCN1, TMA7, METAP2, KNOP1, NOP56, PMEPA1, MT2A, IGFBP2, MAT2A, TDG, ROMO1, CISD2, ZIC2, RGS16, RPL3, KIFBP, PMAIP1, BRD9, DDIT4, SARS1, ZFP36, DDX1, PTBP1, SLC2A3, RB1, BST2, SGK1, RPS28, KLHL23, SLC25A43, SLC2A1, NDUFB1, ATP5F1E, DDX27, TIMM44, PYCR2, RPS29, BNIP3L, DDX5, SPMAP2, SPRY2, ID1, AMOTL2, SPC25, PLPP1, EIF3J, RPL13A, EIF4A2, GADD45B
Column: 41467_2025_60694_MOESM5_ESM.xlsx-Feeder-free_layers-gene

Paper: PMC12214868 (part 2 of 2)
